Gene lists read by software from the paper's tables and supplementary files (Rummagene). Names were converted to human gene symbols, whatever the organism studied; row order is not kept.

Genes (138): CDC25A, WNT5A, CCT2, NFATC4, RARRES2, DNMT3L, EWSR1, PINK1, HIF1A, STK38L, PBX2, ALX3, NOL3, HSPB2, MYO1G, TBC1D10B, ARHGAP5, SNRPB, CNOT12, NDRG4, CCNE1, ATP5F1E, CCK, CD81, PYCARD, GNAT2, DNASE1, DISC1, ASPDH, JPH3, PLEKHA8, KL, CD14, LBP, ADCY6, DNAH17, HSPB1, SNRPB2, EIF4E2, ATP1B1, PADI2, DNAJA3, FA2H, FMR1, RAP1GAP, NPTN, FBXO5, ESR1, FRMD8, ELP3, PSRC1, DNAJB9, FARS2, ZNG1A, SLC26A6, PRKG1, TLR3, AQP9, TRIM13, CCT6A, FERD3L, PTPA, TRAF3IP2, RPS6KB1, PTPRA, ADAR, DMPK, WNT10B, OR12D3, CD36, SLC25A3, CDC73, RNF10, RETREG1, MOB1B, ALG3, GAL, NUSAP1, FMOD, GRIN2D, ZFPM2, PPP6C, TDRD10, CA9, DEPTOR, SPDYE4, SLC31A1, NR2C2, CTSB, EPHB1, SLC35F6, ALB, ARL6IP1, OR51A2, LTBR, DMXL2, PGAM4, CEP20, ALAD, TSNAX, PAN3, CD300C, SYCE1, ARRB2, SMARCB1, KRAS, IGFBP3, YWHAE, RGCC, SLC12A4, MARCKS, RANGAP1, DLG3, MXI1, H2BC26, KCNF1, SLC3A2, CHMP4B, BMAL1, DACT1, ANKLE2, SERPINE2, CHID1, FBXO43, NREP, HTT, RSAD2, SIRT1, NOS3, LCAT, OR8I2, STK11, ZMYM4, THRA, ACVR1B, C8B, EZH2, SLC4A2
Column: pone.0200003.s006.txt--Unnamed_916

Genes (134): GRK4, OR10V1, FBXO32, SAFB, SLC26A11, ID4, ATP10B, LTK, HERPUD1, DNAH8, MRTFB, CUL1, MYL2, RHOB, PLCB1, STRADA, RAB39B, PLCE1, SYT7, CALCRL, GGT6, PLK1, BNIP3, NCOA2, CHST5, TIMP3, PIK3C3, RAD51, SREBF2, LRTOMT, CPEB1, HEMK2, PRAMEF6, HNRNPK, ISY1, TNFSF14, SLAMF1, NEUROD1, PSMF1, MSRB1, SOX9, ETS2, AGXT2, EFNA3, SLC22A1, SLC3A1, SYT16, GLI3, GABRA3, MTRR, RHOBTB3, RAP2A, TP53I3, DKK1, ARHGEF11, EIF3K, GABPA, FERMT1, TTC3, DPH6, HOXA4, ATP6V1B2, PTPN3, SMURF1, GPR183, COA6, HCST, OR8H1, DRD4, TBC1D17, FZD6, KCTD18, MECP2, NPTX1, GALNT7, PAFAH1B1, FRY, NR0B2, MRPS23, SHMT1, POU3F3, GPX1, USP25, KCNK3, NKRF, HTR7, TDRD7, FOS, S100A7, KIF15, UBXN1, CCKAR, EIF4A3, CALM2, SLC6A20, PPARGC1A, SLC32A1, PRKAG1, SPTBN2, PTPRH, CNNM4, FH, SETMAR, COL18A1, SIAH1, CASP1, STAP1, ARAP3, CLASP1, RICTOR, RPS6KB1, PAK2, OR10H1, TNF, MECOM, HSPA9, CRIPTO3, PALB2, EIF2B5, PLA2G2A, GAS6, PCYOX1, SHPK, CNOT2, CDKN1A, AXIN2, ABCD4, TOMM40L, CLN8, ETV4, KRT19, ZAP70, GSK3B, MBD3L1
Column: pone.0200003.s006.txt--Unnamed_917

Genes (136): TRHDE, SRCIN1, EPS15, NAA15, RAB43, GBF1, CCDC88A, PLG, TBX18, HRH2, PI4KA, TLR8, CUL3, CELSR2, AHI1, INO80C, GLRB, USH2A, CDC42BPG, SOAT1, CEP164, TSPYL4, KMT2E, INSR, RGS10, C3, WNT3, MMP13, TMEM138, KLK8, CAMK2G, KCNJ6, ADRB2, SLC16A2, OR51M1, EID2, DMAC2L, ARHGEF17, CACNG4, VASH2, PGAP2, CLTC, PPARGC1A, LMTK2, PAK3, POU3F2, RAPGEF2, CDC25C, OLFM1, GAP43, PPP1R15A, NAPEPLD, SIRT5, TNPO2, KEAP1, PIBF1, NUP62, FOS, AIPL1, SERPINA3, OR2D3, PSMA7, AMER2, FGF10, EZR, ARL2BP, GAL3ST4, MRTO4, H3C13, ELF1, AGTR2, NEXN, DEFA1B, MCFD2, BECN1, HS2ST1, SMYD2, DNAJC2, ZNRF4, CTNNB1, RPL14, RAB27A, ANGPT1, WDR24, EXD1, MCRS1, EIF2AK4, NETO2, EYA1, EDN3, NDUFV2, PDE4D, GALNT1, IGF2R, SPTBN4, IGFBP1, NPC1, RBSN, HSPA8, LTB, IFNG, SSH1, CCNG2, STK11, SNTG1, DMRTB1, IPO7, CAPN1, SLC6A4, XRCC2, FABP9, FGFR3, PXK, TBCK, HMBOX1, UBR4, PTPN11, SDC4, MDH1, CHEK1, PDK4, PIP5K1A, ZSCAN25, ATP5IF1, BMAL2, DELE1, HTR1B, NOS1, ZFP36, DAPK3, FLCN, NOD1, P2RY4, MMP7, TNIK, FOXA2
Column: pone.0200003.s006.txt--Unnamed_918

Genes (139): RHBDD1, CNOT8, SIN3A, THBS1, GLUD1, AKAP8, ATP5PO, CRHR2, PSME1, TAGAP, PRMT2, C8A, ARID4A, RAD50, IL34, CUX2, C2CD5, PTCHD3, IQGAP2, SDHB, RPS6, HOXC13, SLC24A4, AP2A2, DSCAM, PDE10A, ARHGDIB, SPRED1, ADRA2C, CIB1, HADHA, UBE2A, LMCD1, ADAMTSL3, FIS1, IL5RA, TPX2, PAK6, ATP6V1H, CALM2, PIM1, POMK, ABCA5, POLA1, TNFRSF11A, PURA, SYNCRIP, BMP10, BTG2, TYRO3, ATP6V1B1, PIGY, ACVR1C, EPHA7, PSMD3, ALDH1A1, SYNPR, CCR1, COMMD1, SRF, RNF4, LGI3, SCN11A, FGA, APOA1, BMP1, SEC23A, RAB11A, RRN3, PBX3, TXK, CHST11, CYP2J2, G3BP2, MIF, EZR, OR51F2, SMPD3, ESR2, KHK, MRPS18C, APOA2, SYT3, MMP24, CLDN18, EED, B3GALT2, CPEB1, SPINK14, SOX18, DDX5, OR51E2, PRNP, MLLT10, SH3PXD2B, JPH4, TINAG, TMF1, SPTSSA, CCR9, DOK7, PANK4, RPS3, PTGER1, TNXB, BNIP3L, KRTAP12-4, CST4, FDX1, RPS21, PSMD13, ASCC3, PLVAP, WIPF1, REEP2, COX4I2, TIMELESS, SCIMP, CTDP1, ELANE, NUP58, CDK1, TFCP2L1, VCP, SMURF1, ICOSLG, ABCE1, SPOP, IL20, ACTN3, GPLD1, NOL3, NDC80, KRIT1, HMOX1, THY1, SATB2, PPP1R11, TSSK6
Column: pone.0200003.s006.txt--Unnamed_919

Genes (139): DRD3, ASNS, MYBPC3, PRICKLE1, CDC14C, CUL7, PRKCB, FAM20C, PRDX2, MRPL15, CDC20, ZNF148, CASP1, SETX, PTGER3, BRCA2, LAMTOR2, GDF2, MTX3, HLA-DRB3, PTPRJ, LEPR, TRPC1, AP2A1, GRM6, PMPCB, ACTN4, NTN1, CTRC, GUSB, SLC39A2, CHRNB4, NME8, RRBP1, HYAL2, PPEF2, SLC2A1, RCAN1, FGF6, P2RY14, DYNLT3, UBXN8, TULP2, CAMK2B, KIF1A, BIRC5, ACAD8, CPT1C, OR1S1, FCER1A, CEP55, RGS10, TTK, FSHR, KCNK5, IFT74, CIDEA, ZFYVE27, EDNRB, ALG3, HES5, SLC41A2, CCNA2, TUBGCP5, IFNA7, UGT1A10, MAP3K12, GNB1, KIF24, BMP6, CHRNA3, ITGAV, RASA4, SLC4A1, NF2, HTATSF1, LEF1, TAF1L, TEX19, UNC13C, MUL1, CBARP, HMX2, ELF4, CRHR2, STAT1, PTK2, KCNA3, ARG1, PKLR, UHMK1, SPAG9, RPTOR, FNBP1L, EXOC3L4, ZMYM2, EHD3, CDK2, CRHR1, MYLIP, DMD, ARL3, TBC1D4, IFNA6, H4C11, ARHGAP18, XRN1, NDST3, PDIA3, ENG, HDAC6, TRIM28, STX11, PIH1D1, SELENON, EMC9, NDUFS7, IL16, STAB1, NECTIN1, GRIN1, RAF1, ZBED3, ADRA2B, MAX, NCF4, PSMC1, RIMS3, WRN, F2RL1, GATA2, ARHGDIG, CCND1, GLP1R, CD80, FABP9, HSD17B7, OR51B4, HIGD2A
Column: pone.0200003.s006.txt--Unnamed_920

Genes (134): USP16, ADCY2, ADGRG7, LAMTOR4, PRG2, SMAD7, EZR, NANOS2, COG5, RNF4, BIRC2, TCP1, TNFSF14, UCK1, FGD2, MOCOS, KIR2DS2, NR2C1, KEAP1, PDE3A, CMAS, MPG, SIX3, CDK1, TRAF2, SCX, EIF2AK3, RAG2, SGK2, TNFSF11, ARF1, SSTR2, CDH1, CDC42, FBXO4, BMP10, TTK, GP1BA, FASLG, PRRC2B, CRB3, CLU, SLC5A6, KCNAB1, OXCT1, SORBS1, PTPRZ1, PTGES, ATP5PO, FBXW4, EPRS1, PAXBP1, TNFRSF1B, GYG1, NUP210L, CUL1, SLC16A1, RBL2, NEFH, ATP6V1A, NUP62, MTMR2, BCL2, ADPRH, GRID1, DAB1, UBE2G1, TGFBR1, RPUSD2, OR52A1, GBA1, TRIP10, VGF, AOAH, DNAAF19, HYOU1, SCNN1B, RPS6KA6, CDK20, GNAI2, SOX2, PYCARD, MTBP, PENK, EXOC2, TSPAN33, GOSR1, LRRC8E, PPP1R12B, ARAP3, GDNF, CNOT8, RDH5, CRY1, ITK, CD24, CNTF, GRIN2A, RNF121, GLMN, TYSND1, UTS2R, HLA-A, PPP1CB, CXCL13, SEC61A2, GSK3B, PANX2, E2F5, TMEM147, SYT14, IFNB1, NDUFS7, RND1, RNASEL, CSNK2A2, BLOC1S3, UBE2D3, PHKA1, SLC11A1, MLLT11, PSMC3, CHRNA6, RMP64, DIABLO, CD72, DLG1, TRIM4, GABRG2, PGC, ADGRF4, CMTM3, TLR6, RNF41
Column: pone.0200003.s006.txt--Unnamed_921

Genes (137): RHOXF2B, LCN2, SFRP1, NARS2, EIF4E, HDLBP, NTF3, ARMCX3, HDC, LAMTOR4, FGF5, CKS2, RGS7, SMAD1, ITGB3, ADCY4, ZMYND11, RGMB, COX17, EDN1, DRD3, TGFBR1, ORC5, MEF2C, TRIM16, S100A2, SLC51B, KTN1, ATP6V1F, HOMER1, CATSPER2, CLIC4, SLC37A2, S100A8, PSMB4, CD226, ANLN, AQP5, TAOK3, EPHB3, AP2B1, GPX1, KCNE4, XDH, ECM1, ITPR3, KATNB1, CSK, PRKACB, POLR1A, LRRK2, UBA52, IFNL1, CDC50A, CCL2, FBP1, ERN1, APOE, BCO1, PSMD2, RAPGEF3, ACSM3, SERPINA3, EP300, CFAP46, CD86, MAST2, KCNQ5, PPARGC1B, ZC3H12A, H4C14, PPBP, SEMA4A, SPTBN5, TMEM38B, BCAS3, ACACA, PAFAH1B1, MBOAT7, EGLN3, NPHS1, TPM2, ODAM, DAZL, CHRNB1, LRRC8D, PISD, CDK5RAP2, CD2AP, TSTD1, MACROD1, SMAD2, PKM, CCL14, MOS, CHMP4A, LYZ, ANXA11, GAB2, IGBP1, ARRB2, IL6, TIPIN, LMX1B, CTNNB1, COL20A1, NUDT3, WFDC12, PLPP3, PDGFRA, PPP3R1, KCNA6, GAD1, IL27, TRH, IL1B, PPARG, TNIK, TFAP2A, STN1, PDZD7, RB1, ANXA9, EXOC6, PNKD, OAZ3, PARP1, PRKCA, CAMK1, HAX1, MSX2, PRPS2, PIGK, OR2T11, ATP7A, GAPDHS, NUDT21
Column: pone.0200003.s006.txt--Unnamed_922

Genes (140): TRIM38, SERPINB7, UNC5C, IL17RC, HAP1, FAM131B, SYTL5, AGTRAP, RAC1, ALS2, TSNAX, MAPKAPK2, SNAP29, BECN1, NUP58, RFC4, CTTNBP2NL, FOXO1, SULT1A1, RFTN1, PLP2, CACTIN, MRPL24, CLPX, LEMD3, HAAO, PSMB5, CCL17, CCKAR, OGA, DCPS, ISG15, WDR36, OR6C65, PIK3R5, GAB2, RPL11, MRPS18A, PRKAR1A, H4C4, ZNF256, CAMKK2, CDH8, ELOVL4, BCL3, CNIH2, HOXC13, CEP164, SLC8B1, KCNJ1, NPC1, CALM3, CYP11B1, C1QTNF3, SPAG17, HSPA5, CLDN5, NDUFA13, TRAF6, NFIA, MEGF10, PLA2G1B, OR2F2, TGFBR1, TBK1, CD151, SC5D, ATXN1, SNAP25, ADORA1, PSMD6, DNAAF6, SIDT1, F2, IL12B, PLXNA3, SERPINB2, TRIM26, MEIS2, FBXO43, MTMR3, GALC, HAVCR2, IL27RA, PRAMEF7, INPP5F, ODAM, WNT1, TOMM6, CIITA, PMAIP1, CETP, DMAC2L, PPP1R16B, NGF, PIH1D1, PGS1, DMC1, DDX1, ACADSB, GPR82, ITCH, TP53AIP1, CRHR2, PLXND1, EIF5A2, PKIG, TPK1, NDUFB6, MED14, NOD1, NOL11, CPEB4, RAB11A, PRKCG, KCNE3, PTPA, NHERF1, GK2, STK38, HDAC4, MKI67, ABRAXAS2, LATS1, CAMK2A, OR2AP1, PRKCB, OR2AG1, MED1, WNT9A, IRF2, C8G, GPR55, EMD, ANKRD27, SEMA5B, RAD54B, PTPN1, HPGD, ADAM2
Column: pone.0200003.s006.txt--Unnamed_923

Genes (136): KCNJ2, NLRC4, ALDH7A1, BPIFB1, SEC13, HTRA2, RDH13, PSAPL1, CTSL, TBK1, OR8D4, BGLAP, ASIC3, SGPP2, RASA1, CEND1, NFE2L2, PGM5, SLC4A7, RAB11A, FIGNL1, ZC3H10, REST, PTEN, RAB14, GNAS, ATXN3, TLL2, ITGA2, RAC3, BPGM, FIS1, GBX2, PRMT5, RELN, TARDBP, TRIAP1, NCBP2, ASAP1, SNCAIP, C2, CST3, TOP2B, FUT1, CD300C, CDK18, SCRG1, AP3D1, LAMTOR5, LMTK2, RAB6A, CAMK2N1, FCGR2B, NKX3-2, EREG, P2RY1, RAB5A, CAVIN1, GPR149, PRKCQ, MYO1G, STOX1, ATCAY, ACSL1, PDPK1, CX3CL1, SMARCB1, FN1, IRAG2, NIM1K, SLC2A4, SPTB, GALR2, EMILIN2, RNF43, PSMC2, MACROH2A1, PRKD3, ATP5F1E, DBF4B, RAB1B, AVIL, GAD2, IKBKG, BEST1, CD300LG, PJA2, DYNLT1, CCL3, RHOA, ATP6V1E1, IGDCC3, PRNP, NR1H2, MDM2, SUV39H1, DAPK2, LIF, PSMG2, SLC7A8, BIN1, GAMT, AKR1B10, ADIPOR1, MCUB, AXIN1, FASTKD3, WHAMM, ASCL2, BCL2A1, VCP, FOLR2, CTSH, OR2B11, NAP1L3, CTSA, GCK, DAB2, CHD4, IFT122, SH3BGRL3, BMI1, SERPINB5, MYD88, BAIAP2L1, EZR, ADCYAP1, HNRNPM, CPLX4, PDXP, ABCA3, WNT5A, TUBB3, WT1, FER, KIT
Column: pone.0200003.s006.txt--Unnamed_924

Genes (136): PIP5K1A, NPTN, CXCL8, EMP2, PTPRA, RGR, ACHE, EEA1, SIX3, STK24, PIGC, TFCP2L1, CATSPER4, ILRUN, ARHGEF12, CTNNB1, OPN5, TRPM7, SECISBP2, PSTPIP1, CLDN23, CD74, SLC8A1, NKX2-2, TNFRSF4, LPXN, FGF19, RFWD3, DAPK2, POU4F1, NPFF, PAK1, MYBBP1A, BAIAP2, SNX14, SLC4A7, NOL3, SATB1, NEURL1, NNAT, FGFRL1, DNM1L, PRKAA1, PMF1, SOSTDC1, TPRN, LIN28B, P2RY2, KIF3A, CPB1, KCNQ3, ADA, FBXL2, KDELR3, SLC8B1, NOTCH1, PRKCZ, TRAF2, RAB27B, IARS2, CCNY, TARS2, RPL9, GNAT1, NRP1, PRDM16, KCNH1, PTPN1, TRAIP, LXN, PSMD4, FLT3, CSNK1A1, OR4A47, ADCY1, CKAP4, DMPK, GJA1, IL31RA, SORCS3, DNAH6, CACNA1A, CBL, RASGRF2, PDZD11, PHLDB3, RAD51B, DCAKD, POLD1, ZPR1, PNPLA2, HLA-G, NFAM1, EREG, RALGAPA2, RAD23A, BRD8, NCOA2, PRPS1L1, IL18, POLD3, FZR1, IFT54, SNX18, LPCAT2, ARPC1A, SCNN1A, CDC42EP2, MTMR12, TRIM35, CDC42EP4, DPP7, PSMD1, CNOT8, SHANK3, FLNA, INTS7, PTPMT1, SPTLC1, ADD1, CCL5, CNR2, NOG, HADH, GABRA6, OMD, ZNF768, MAGI2, SEC24D, FGFR4, RAP1GAP, CDK9, TAF2, FGF18, BAK1, WNT16
Column: pone.0200003.s006.txt--Unnamed_925

Genes (137): RPGR, PSMF1, SKAP1, CLEC18B, EFNA5, THRA, NSMAF, GLI2, KIF18A, GNAL, RHOB, HLA-A, ATP6V1E2, PLXNA3, CDH4, MUC13, MED24, PTCH2, CCNK, PSMA1, RNF170, MMP14, ACTN4, SIRT1, NFASC, SEMA4A, CD63, ME3, LST1, GNAI1, PVALB, ANP32B, PRDM16, GPAA1, RGN, IL18, PIK3CG, P4HA3, SLC2A2, NUP62CL, FASTKD3, NTRK3, DDAH1, NFXL1, ZNF518A, H2BC11, EME2, CD74, RGP1, KDM2B, TM7SF2, DPM2, SLC25A25, PRND, ADGB, ECHS1, GPR63, ANKRD6, GRB2, ADGRE2, HSPG2, OR7D4, CTSZ, IL13, PLA2G4A, TPM1, TUBB, EIF2S1, ARIH1, ABRA, CRK, CSNK1D, YARS1, ARL2BP, PAK5, MAP1LC3B2, TPD52L2, WFS1, NPM2, FOXC2, PAX3, HNRNPK, PRKCD, MRPL44, TWSG1, SHB, RELA, OR2T3, JCHAIN, IFNA4, CRHR1, CDK16, CNN3, NOTCH2, MMP17, SUOX, KCND2, TUBGCP5, CLEC3B, PLEK, FCER1G, TARS1, TRIM28, MRPS18A, TEP1, NUSAP1, POM121, RPL37A, BECN2, CRIM1, GMFB, HLA-DRB5, PLXNB2, TSC22D3, PTPRC, ABCC1, RAB3D, CDK8, CLASP1, SLC44A4, FADS1, PIAS2, EPHA8, SLC22A3, PHC2, RPL5, PTK2, GPR173, HSP90AA1, SERINC4, PRELP, ADAM20, ENPP4, CHUK, MAPKAPK3, SEMA4G, DBNL
Column: pone.0200003.s006.txt--Unnamed_926

Genes (138): WNT7A, GNL3, HAP1, PPARGC1B, PLOD3, MTREX, CUZD1, OR5T1, NUDT1, PAH, ARHGEF28, NKAP, PRKACG, RDH10, ZNF75D, LDLRAD4, ARHGEF7, OGA, IGF1R, LMX1A, TRPM8, SLC22A23, CDC14A, CCL22, HLA-DRB3, CALM3, TOMM7, SIRT1, COX17, APOA5, ISL1, TIMM9, NIPSNAP1, STK11, USP2, RGS22, CCNB1, PSPN, TRAF2, XBP1, PSMD13, IRX3, ADRB1, CEP55, OR2T7, CHRNA3, HOMER2, HGSNAT, SOX9, IQCF1, H3C2, RSPO3, CDC25A, NR1H2, NELFCD, NUS1, OR6K6, COPS4, NENF, HCAR1, BCAS3, USH1C, GPR132, UBXN1, MPG, HCN4, MRC2, G6PC1, TCF7L2, NDUFA8, RPL30, LMO4, ADAM9, AP3S2, FDX1, KLF5, PTGER1, KCNE2, MCRS1, AKR1A1, AKT1, MRC1, B4GALT5, HES5, STK25, MME, STIM2, OR51E2, STX6, RBCK1, VWC2, APOBEC1, CTCFL, DIXDC1, BMP6, RSAD2, PRKDC, PLCXD2, SPINK8, PSMA1, SEMA4B, CLOCK, ERBB2, CD34, CXCL3, DTNBP1, EGFL6, ANGPTL3, RBM39, ITGA1, UCN, ATP6V1E2, BGLAP, GSS, GRIN2A, SLFN12, EHD2, PTK7, C20orf173, CDH26, RIMS1, NUCB1, PRPH, DIO2, RCOR2, NDOR1, AMH, SDF4, EPS8, PTPRZ1, CDHR1, FBXO22, MAF, ITGAV, ARAP2, ATP7A, ERAP1, CDK5
Column: pone.0200003.s006.txt--Unnamed_927

Genes (137): ATP6V1H, AP1S1, ADRA1A, GRIN2C, PFN1, MTF1, MR1, CUZD1, CASP5, CLIP1, IL1RAPL1, PIK3C2G, AIFM3, ELOB, AKAP12, UBE2L3, OSBPL5, RACGAP1, HOXB8, CPEB4, HSPB1, CRY1, P2RX5, PLXNB2, ANAPC2, NOL3, CMTM7, CDH1, ST3GAL3, ABCC1, CTHRC1, DDX5, SLC25A2, STX2, PTPRQ, UMOD, MIB2, GHRH, YWHAQ, PHF3, ST6GALNAC6, ID4, IFT172, COL3A1, P2RX7, WNT10A, SMDT1, IL5RA, BMP3, GSK3A, KHDRBS1, RPL4, PLAA, SPPL2B, FAP, PPP2R1A, FOXB1, ROCK1, IST1, EGFR, GMFB, MEX3A, RPS6KA3, RPS10, HUS1B, RAP1A, PPP1R14D, RXRA, NEK4, ADAMTS1, ZNHIT3, NT5M, PCIF1, CDC20, HNMT, OR1E2, IGF2R, CFHR1, SLC16A12, DYNLT3, ATP5F1E, SEMA3A, POLR3D, RPS15A, ZMAT4, FZR1, DNPH1, SEC63, APOH, NTRK2, SMAD2, NOD1, GABRA5, ENC1, AHCTF1, SFRP5, COASY, SFTPD, NDUFS7, EHD2, GHRHR, PPIF, HOXB1, ADAMTS16, GPSM2, NGFR, CIB1, CEBPG, FKBP1B, EMILIN1, TXNRD2, SIAE, CCDC47, PBX3, CDK4, POLD2, ACTRT1, SLC37A3, GMPS, UBASH3B, BAIAP2, MTM1, PNP, SERINC1, ZFPM2, CX3CR1, NHERF1, CLCA2, LHFPL5, PSMB7, IKBKB, CCNC, TCAP, TUBB, SLC29A2, CPSF1, OR10A3
Column: pone.0200003.s006.txt--Unnamed_928

Genes (136): GFPT2, HLA-DRB4, PPM1F, ANO7, OGG1, UCP2, SPINK8, MICALL1, PADI3, SGSM2, CHRNB3, FGF16, CRADD, CD274, LAX1, LATS1, AKR1B10, HPS6, HTR1B, TAF11, USP49, L3MBTL1, OR52N4, PEX13, AKAP5, DHRS7B, AKAP11, ANTXR2, CEL, SLC27A5, H4C1, ADAM8, SORBS1, PRKAB1, APBB1, PPP1R9B, DRD1, UHRF1, CDX1, IL15, ANKS4B, RAD51C, SURF1, ATP6V1C1, CHRNA5, TGFB1I1, ACSM3, MAD2L1, ZHX2, PLPP4, PRPF19, H4C16, KIAA0586, PPM1A, ZNF16, PIF1, SP140L, USP17L5, EHD2, EPHA7, CDC27, FGF4, SKAP1, MOS, RAB11FIP4, TRADD, TLE2, CSPG5, BACE1, CRMP1, JAK3, ING4, CDC23, VRK2, FLNA, IL12A, NME9, ISLR2, APBB1IP, TGFB1, PINK1, GRIK2, HRH3, CDH3, ABR, AGO1, IQGAP3, DAPK1, MTDH, ZNF793, PPARGC1A, ITGB3, RFX3, LIN52, GDF6, MADCAM1, IFNA8, UBA1, ANXA6, CIB2, SLC6A12, ACTN4, SEC11C, F10, CLDN7, RIMS1, NMNAT3, ADCY6, EPHB3, MYADM, DNMT1, BTRC, TFDP3, NPRL3, TRAT1, TECPR1, GNB1L, SLC4A4, CSK, MAP3K10, RBM12B, KCNH5, DAB2, ASAP1, BCL9, KCNE1, AHCY, CPT1B, PDE4B, APC2, NAT8, STXBP1, ENPP7, TACR1, SLC25A1, DCT
Column: pone.0200003.s006.txt--Unnamed_929

Genes (137): PDCD10, PPT1, CLCN3, MTA1, MYO5A, SLC39A10, MBIP, FKBP4, FUCA2, BAG6, RBX1, OR4F3, FZD1, MCUB, SPTA1, SEMA3E, HPN, PSMB8, SH2D6, FAM89B, APOBEC1, PRKACA, F2, SOD2, P2RX1, LILRA1, H4C14, PPP1R1B, EGF, SLC24A1, F11R, TBX19, FXYD5, PLCB1, MX2, MYORG, KIF15, SYT9, NR6A1, CLBA1, TRA2A, DHFR, MRPL41, CYBA, PPM1B, WNT7A, SYK, PIAS1, TRPC4, JAK2, ITGAV, NTRK1, PAX4, RAB1B, NDUFA11, CCL25, NPR3, JPH2, FKBP3, BAMBI, IKZF4, CASQ1, FNDC3A, GAL, CDK5RAP2, CDC42BPA, FXYD1, VASN, DRAM2, MAPRE2, THEM5, SLC35A3, MAP2K1, FLRT2, MAP2K2, ESX1, IL3RA, KATNA1, RAPGEF1, PHLDB2, LAMB1, FOXH1, MAP3K15, P2RY10, CLASP2, TRPS1, PDCD6IP, YBX3, SPRY4, LAMTOR3, MSH2, EDNRB, CAMK2A, PPP3CB, DNAJA3, PPP1R26, KCNH3, IL5, CALHM1, TNFRSF10A, MED1, B2M, GABRA3, KDM4A, OAS3, CUL3, PDGFRA, STUB1, VWF, PSMC5, SPP2, KISS1R, MAST1, GNA13, SEC24B, ISLR2, NFKBIL1, P2RY2, CCL3L3, P2RX5, CACNG2, ABCC2, SNCA, HBD, SMAD3, S100A5, LSM6, CNOT4, CIMAP3, TIAM1, HSP90B1, CDH15, GNG2, INHBA, RASGRP2, BEX3, CDC34
Column: pone.0200003.s006.txt--Unnamed_930

Genes (136): GRID2, RECQL5, PLK1, JAGN1, ITGB1, TLN1, GLIPR2, AGTR2, LYN, ITGA9, TRERF1, CLTRN, FGFR4, CAPN1, EHMT1, CRX, CPT1C, LBP, HAUS7, BUB1B, CYB5B, SLC35A2, POU4F3, PRKCZ, ZC3H12A, PTGS1, SMC3, FUT8, HSPD1, GREM1, SH3BGR, FIS1, ATP1A2, DAG1, RGS2, C5, REEP2, SGSM3, TGFBR1, MCIDAS, XXYLT1, GPR26, STK36, DHRS9, WNT6, CDC26, CDK7, HBA1, TSC22D2, HEY1, DARS1, CHAF1B, NUP153, METTL17, TRIM59, FXYD6, FGFR2, CCL15, CATSPERD, KISS1R, RHOB, ATP6V0E1, SPA17, IL10RB, CENPE, SASH1, RIMBP2, LSM6, CORO1A, RHBDL1, FGF10, NYX, SLAMF7, KAT2A, ZNF622, GADD45G, SIRT2, PRELP, ARID5B, STAT5B, CDK5R1, ZNF385A, SOX5, PALB2, ARHGEF9, RPS6KL1, LATS2, SHOX2, HAGH, NOS1, FKBP1A, SLC17A8, SYTL2, MTMR4, KCNS3, SCP2, NEIL2, CRTC1, MAP4K5, EBP, PACSIN2, ERGIC1, OR51L1, ABL1, PIK3R1, IQGAP2, NECTIN2, KCNA5, PEX10, WNT4, HAP1, SLC8B1, UNG, EREG, TBC1D16, PEDS1, PTPRO, KCNV1, CSTA, NLRC4, RSPH1, PTN, UQCC3, SCN2A, HERPUD1, HSPH1, ZNF613, STRN, IFNA4, ITGA2, SRY, ZNF548, DYNC2H1, ISG20, YIPF7, TAL1
Column: pone.0200003.s006.txt--Unnamed_931

Genes (132): TUT7, LRRTM1, RAB35, AGTR2, DUSP19, EPHX2, HSD11B2, WFDC6, POU3F2, DHX40, PHAX, OR5AC2, TSPAN13, DRD3, DEFB114, RDH13, AGPAT2, SYT16, FOLR1, NUP62, ABRAXAS1, MAP3K9, OR6V1, PAGR1, PPP1R9A, SLC6A13, PANK1, ABCG2, PAM, HRAS, CXCL3, DUSP1, SCP2D1, ZNF24, PRIM2, OSR1, COLEC10, CPT1B, SIK1, UBR1, VKORC1L1, RAB11FIP3, ADGRB1, CLDN16, ZNF431, SLAMF6, PTEN, NR0B1, HNRNPK, GRIN2A, TNFRSF1A, CCL14, HINT1, PPP1R15A, SART3, NIP7, GAL, RBL2, CDKN1B, GJD2, LEP, STX18, S100P, GSS, NKX3-1, VMP1, USP6NL, PRKD1, RHEB, EPC2, USP5, NUP205, GNA12, MPZ, OPRM1, CCL11, CCL1, FGFR2, PKHD1, KEAP1, ARHGAP42, BECN2, ARF4, GJA5, GOPC, MPPE1, PTGER3, ITGB3, GTF2H4, B4GALNT1, KIF2A, KIF5B, FOXC2, ATP11C, TUBGCP5, ADIPOR1, AVP, EPHA4, RPS3, RAB9A, CLPS, RBX1, RRAGB, KCNAB2, FOSL1, SAXO6, ATP5MC3, RGS14, BNIP3L, PPM1L, CHMP4A, TOMM70, PLSCR1, CIMAP1A, KIT, SRF, NHEJ1, PAPOLB, S100A7, NNT, JCHAIN, PARD3, MRPS18A, LRRC10, KATNB1, MIP, HRH2, ROCK2, TNK2, GMFG, NPTN, AGER
Column: pone.0200003.s006.txt--Unnamed_932

Genes (137): SEC23IP, ZNF444, ARFGEF1, BCL10, HLA-DPA1, BRCA1, SLC27A1, YIPF5, OSR1, GAMT, NME7, HDAC2, KLRC2, KCNB1, CCL19, GOT1, KDM5B, IFT57, NME1, CAMK2N2, HLA-DRB3, CNKSR3, PRKAB2, CERT1, CLTB, SERP1, ESAM, CDC5L, HTR3C, NT5M, DDX3X, APLP1, MYOD1, CA2, NF2, OR6C74, COPS8, KCTD8, SPTA1, ARHGAP10, HRH4, SCNN1A, AHNAK, GFI1, PAM, LRRTM1, BAZ2A, CMA1, PSMA5, HSPA2, MYO6, FGF23, ARX, ERLIN1, FIS1, HIPK2, HNRNPH3, FGFR1, CDC42, IL12RB1, SPDYA, SFRP1, PRNP, EGF, MARS2, SIRT6, FADD, BRCA2, PTK2B, GHRL, RAC2, TMEM132A, TNIK, MPG, MAP4K2, LMTK2, RPLP2, CEP290, RAB29, POM121C, SFRP2, TEF, OSM, CLEC4M, LIF, CHKB, IGF1, PLXNB2, ZEB2, ADD1, SON, TRIM68, USP16, F11, RFC3, CCNB1, GREM1, MYH1, VDR, CYP7B1, CHM, CREBL2, H6PD, INPP5K, KCNC3, CLPX, SLC36A2, TNFRSF11A, C5AR1, PRDX4, UTS2R, KLHL9, LIPM, KRT33A, ASIC1, TPR, CHTOP, ERG28, ARHGAP24, CYLD, AKAP5, EYA4, COL1A1, ZNF552, SLC12A3, OR10X1, ANXA11, TOMM70, DDIT3, IL5, ARPC5, NUP62CL, IL6, FOSL1, PTPRF, DNM2, MEGF8
Column: pone.0200003.s006.txt--Unnamed_933

Genes (132): KCNH1, GOPC, SWAP70, SSR2, KIF2B, GDF7, DDX60, HPX, ADIPOQ, PSMC2, WWTR1, TSPAN6, ATRAID, DAB2, ENTPD5, HOXD8, SATB2, PIK3R2, VEGFC, MTFR1, TTBK2, PLXNB1, SLU7, PPIF, GDF11, ARHGAP44, PLIN5, UBE2A, TMEM102, SELP, TESK1, SERINC3, AIMP2, CLDN10, LMNA, ARHGEF16, LRRC19, KCND3, CYBA, SOX17, SCFD1, POLA1, CPA2, XCL1, APLNR, MC3R, FRMPD2, PPARGC1A, FABP9, ANO6, IFNA16, LRRTM2, WDR44, GNA14, ABTB2, PLPP1, FANCG, PLA2G4F, ASCL1, MCCC2, ATP11C, MBD2, TTK, DDC, CYP3A4, MAPKAPK3, MUC1, PRAMEF25, RBBP6, OR2L3, CACNB2, APOC3, PIP4K2B, DDR1, ASNS, OR5P2, PMP22, SERPINF2, REST, LAMTOR5, MKNK1, FOXD1, SGK2, APBB1, AGT, CXADR, SLC18A2, CTNNB1, PSMA6, SCN5A, HSPA5, RAB3A, PLA2G3, FLOT2, DAZ1, SERINC5, NLRP1, TUBG1, INHBC, CDH1, STK25, MCU, AKT2, SNX14, MAN2B2, MYOG, FXYD7, REN, PROX1, IFT56, FBL, BCL2, TNFRSF1B, YWHAQ, RIF1, GMPR2, SMAD3, ELOVL2, ATP6V1H, KLF4, NRP2, MTCL1, PLXND1, PNPLA8, MRPS33, IFT88, HTR6, TAF4, DENND5A, CXCL5, XPA, DEFA6
Column: pone.0200003.s006.txt--Unnamed_934

Genes (131): PSEN2, GTF2H5, PRKCQ, MYLK, TRIM27, ZNF518B, KCTD10, SFTPD, CRYM, NPHS1, SYTL5, DEK, FPR1, USP33, SERPINA10, SOCS7, NELL2, BST2, CLCNKA, ARHGAP29, STARD9, ARFIP2, PPP1R9A, EREG, GCG, PPP2R5C, TENM4, WNK2, LRP5, NSF, ACTR8, SNRPF, KIF25, SEC22B, APC, CYFIP2, LGR4, UNG, PSMA7, SGK3, ASPH, DAB1, MRI1, ERGIC1, SKOR1, EPHA7, MSX1, NOD2, ARL2BP, POLR3K, DAXX, UFL1, P2RX2, CNIH3, GULP1, SMARCC1, TNFSF15, GNAT3, ADRA1A, NLGN2, CALCRL, LARS1, PSMB4, JPH3, TFDP1, MYO6, TAS1R2, PRKDC, DNAJC30, COL25A1, OR2L2, FECH, MAX, PLA2G1B, GNA12, ATP6V1B1, ITGB1BP1, IL17B, CNNM2, ROBO1, IRF8, SOX2, NUCKS1, TLE6, SPPL2B, CPEB3, MATN2, H3C14, ABCA1, FUT5, MIB1, GRID2, APOC2, DNM1, PPIL4, CLSTN3, FOXM1, KCNA2, GLRA3, LMAN1, SPSB1, FH, SLC16A8, CASQ2, ZNF536, PPARG, NCK2, FERMT2, LCE5A, MCIDAS, ANXA3, NAPEPLD, FCER1G, EGFR, DIS3L, COL1A1, XPO6, ITIH3, MAF1, DOCK8, EPPIN, STX6, POU4F2, PAK2, TACC1, CAMK2A, CDC20, EPHA8, SCAF4, ASCL3, UROC1
Column: pone.0200003.s006.txt--Unnamed_935

Genes (133): AQP3, SOX9, AGK, SOCS6, SEMA5A, VLDLR, MEFV, AGXT, STAT5B, ECT2L, USP48, BMP15, BSN, PSRC1, PTPRN2, DNAH7, MAP2K2, CD101, ZW10, ALX1, APOB, DAG1, H2AJ, CXCL9, OR10A4, TNFRSF11A, NIPA2, PIGL, PSME4, CADM4, HINT1, CNBP, KAT2A, ICAM1, PRDX5, STOM, EGR1, MAPK12, SFTPD, SLC38A9, UEVLD, ARIH2, GPR4, TRIM27, DLX2, EPGN, NEDD9, NOTCH1, AQP11, MYPOP, HBB, RALYL, ROS1, FOSB, MYLK4, PPARA, ATAT1, ARPC2, STAT1, FLNA, BBS4, TP63, PCM1, CEBPE, SNAP29, SLC10A5, NIT2, NHERF2, ZNF268, ENOPH1, COL11A1, SHOX2, P2RY12, NR4A2, VPS11, ATP5PO, SRP14, RAB29, TNFRSF10C, OR51B5, NAT10, FFAR2, OR11H7, UNC5B, PSMD2, PSMD3, GMIP, RER1, RPS24, RCAN2, MRPL38, WNK2, EEF2K, OPRD1, ZPR1, OTUB1, SIN3A, AKAP7, RPLP1, UNC119, FAM20C, P2RY4, UBE2G1, GBF1, IKBKB, TRIM31, MDH1, PLPP3, STAP2, AARS1, ADGRL3, PRSS2, RPL18A, KLHDC7A, TOR3A, MAPT, RPS3, BMPR2, DNAJB1, RAF1, RB1, TOR1A, NLGN3, NPY5R, MSH6, PRKCZ, ATP6V1G2, NEBL, FN1, PLAG1, FHL3, REST, KCNN4
Column: pone.0200003.s006.txt--Unnamed_936

Genes (135): IFNA5, LDB2, PPT1, SIRT6, PPARD, UCN, MAPK12, PERP, TSEN2, MYO1C, STAR, SELL, CTCF, LPO, CREBL2, TEX13A, NUDT3, PPP1R2B, ATAT1, TBCK, ABCD2, PKN1, FNIP1, MED17, PIK3R4, GTPBP2, AGRP, BMPR1B, ELF2, CDK17, TBC1D10B, CRTAC1, TP73, TAF9, HAX1, CYLD, GPRC5C, BMP7, DSE, SV2B, CMPK2, TMEM126B, CSK, NUMB, ZNF462, NEIL1, USP20, SRD5A3, ABCB7, EPHB3, CENPL, APOBEC3A, SPTBN4, ACADSB, MAP3K11, RDH13, OR1L4, GLI1, GNRHR, TEFM, CLDN9, DMAC2L, MFN2, ATP6V0A1, NCK1, HDAC2, TERF2, SLC25A44, HTR2C, NUP98, MEF2D, S100A8, DIXDC1, DUSP6, F2R, DIO1, ENTPD5, UBAP2, SLC8B1, SPINK5, UQCRFS1, HEY1, TRPM4, USP32, PLXND1, LIF, FGG, IL17REL, ALDH1B1, HSD17B2, NDUFA5, IFI16, TCF4, BCAP31, CETP, ADGRA2, TIMM10, FBXO6, RPL4, RARA, SPX, PPP1R15A, GPR149, RIOK3, H2BC17, TINAGL1, ATP5MG, S100B, EFHC1, TEX14, ELOB, PLET1, CXCL13, SMC3, PSMD2, MMP10, OR13C2, LRP6, PDHB, EYA2, HLA-DRB5, ITGA1, OR4K15, SKA2, KIT, PSMC5, BBS2, AQP9, DEFB1, MOK, FGFR1, TP63, P2RX7, TBX21, ADORA2A
Column: pone.0200003.s006.txt--Unnamed_937

Genes (131): DENND2D, ADM, GAD1, EVI5, PNO1, CDC37, PRH2, SERPIND1, RPS6KA4, SLC22A4, CDKN2D, ACHE, PPP1R14D, SFPQ, SPIRE1, PAN3, ITGA2, AMH, RNF40, INCA1, ALS2CL, CLN6, ZNF516, NME2, BCS1L, NUP98, PEA15, UBXN4, ATP11C, DLL3, SLC35A3, AQP1, KIF2C, DOCK7, TRNT1, AAAS, ITGAD, PTPN2, NLGN3, GHRHR, PCGF5, CAMK2N1, CCNE2, ADCY3, STK38L, BORA, MIB2, RGS18, RER1, WNT5A, RAB35, KCTD16, EXT2, TIGIT, SYNE4, NDRG2, CYP2U1, STING1, CIT, OR8D4, POLQ, SPATC1, CAPN10, FCRL5, ZNF564, SOD1, RARA, KCNA10, HLA-DRB1, DZIP1L, ZNF658, EFR3B, RBPJ, ELK1, HPGD, TNFRSF10D, PBX1, PDCD10, EFNA4, IFT38, ATP4A, PLAUR, E2F1, NODAL, SEC24D, SERPINB6, BABAM2, ATCAY, CHRM5, PKD1L1, CHP2, KRT34, HAP1, ABHD10, NF1, EI24, HDAC6, HADH, UBB, CFB, CABP1, NENF, FSTL3, TMSB4Y, STK3, DEFB127, FCHO1, STMN4, FGG, NDUFS3, APCS, TMEM37, TIMM10, YAP1, SKP1, GPLD1, GUCA2A, LYN, LZTS1, FASTKD4, SERPINI2, MID1, PGM5, TRIOBP, PRNP, TMEM70, TSHB, HRAS, HES1, HEY1, THRAP3
Column: pone.0200003.s006.txt--Unnamed_938

Genes (131): AJUBA, FBXO2, NUP93, EMC10, APOC2, PRKCD, VPS16, EGR2, ETV5, PSD4, IL15RA, SNAI2, GLB1L3, GJB6, IGF1, GADD45A, ECI2, NDUFAF3, C2CD5, IFNK, BICD1, IFI27, TFAP2B, MAP3K7, COL13A1, RAD1, FAM3B, KAT2A, HJV, TACR1, CCSAP, OR8U8, SLC8B1, ADGRL3, TMEM115, LRTM1, WNT16, IRAK4, CPLX1, ARRB2, SNX10, STUB1, ADAM28, VDAC2, TES, SPPL2B, MRPL37, MAPK4, NTN1, APP, STMN2, NRP1, MKX, OTUD7A, ACHE, AKAP13, MOB2, FKBP1B, SELENON, TRH, SIRT2, UBA52, CREBL2, PREX2, PERP, RYR3, ARHGEF4, CCDC14, FGF2, SEMA4B, NR1D2, H3C12, RAG1, BMP2, EXTL3, CHD8, ASIC2, FGFR1, NCBP2, IMPA1, ALPP, SLC22A1, CSF2, PPARGC1B, EPHA2, TRPM8, HILPDA, GAPDH, ETS1, SCARA5, ZBTB4, BCL9L, HLA-DPA1, PIK3CG, IRAK3, PRELP, LHFPL5, G3BP1, VWC2L, ZNFX1, SDHD, MRPS23, BRAF, CACNB3, HOXB6, PDCL2, CHRNA7, CCT3, RP1, CES2, TLR7, SSTR4, CD84, FOXO3, ID1, CDK4, ATP2B4, CDON, LHB, TPTE2, NR5A2, PECR, OSR1, CCNH, GPD1L, GRK3, RASGEF1A, BMP5, PPAT, IFIT5, UHRF2
Column: pone.0200003.s006.txt--Unnamed_939

Genes (133): OPRM1, GPR32, ALS2, NAPRT, SCP2, ENKUR, GHRHR, MAP1B, DMD, FGFR1, FGF12, RAD21, ST6GALNAC6, KCNA10, S100A10, RRM1, BMP10, NPAS4, DMRTA1, RC3H1, IFNA8, LARP1, TNFRSF19, AMBRA1, ADPRH, VEGFC, PTK2, DGKB, PRAMEF4, RUFY3, BLOC1S3, KCNK2, ANXA5, UCN2, SIX3, NMB, ECHS1, ADAMTS12, MAST3, ANXA8, SULF1, OR2K2, MARCKS, BUD31, TBC1D2, SLC19A1, WDTC1, FGF7, MTMR8, RNF19A, ADCY4, ABCC5, TRPC3, HP, PLPP1, IL2RB, DDIT3, SCIN, ANKRD1, SFT2D2, MYO9A, KCNJ5, SLC25A28, RIDA, PKIB, CCNB1, LIAS, TRIM8, GLYCTK, SCN4B, RASGRP1, TMEM70, LRP1, LAMTOR2, SMO, UHMK1, DLG1, MIXL1, ACAD8, SPG21, AGTR2, TUB, AGBL4, FBN1, PTTG2, RHBDD1, SYF2, UBXN1, MC3R, MUTYH, SYTL5, FGF4, PLN, AMIGO2, INPPL1, SULT2B1, SMARCE1, TNNT2, MMUT, LIFR, SLC25A20, HLCS, NRXN3, ABCB6, GABRR1, AKAP3, RAD51D, JUNB, STRA6, VPS41, ANP32E, PIK3R5, ID4, CHRNB2, CCT2, LAMB3, ATP11B, CDK10, MDM2, ITGA4, PURB, RNASEL, NICN1, ACTN4, BDH2, ZGPAT, MRPL52, AMOT, RFTN2, MDH2, FGA, ZNF211, PRDX5
Column: pone.0200003.s006.txt--Unnamed_940

Genes (130): GET1, NIFK, GAL, OR10R2, FGFR4, BBS2, ITGB1, FASTK, E2F8, PSMC4, SCAMP5, SPRR4, RNF125, AKR1B1, LMF2, RNF4, ADAMTS4, SATB2, OR6V1, MYO6, CLNS1A, FKBP2, CYP39A1, ANAPC11, SPATA13, ATP6AP2, ANXA3, GTF2H2, PEMT, THEM4, PPP2R5A, PTGER4, ZMPSTE24, RPL38, RARS2, RB1CC1, JUN, AP1AR, FANCA, MRPL4, PSMA5, FGB, MYO9A, FOXJ1, DBF4B, SLC6A3, EPO, HNRNPR, ITPR1, SPHK1, HTR1D, PTGIS, LFNG, ATR, P2RY11, TIMP2, CHST13, RBM38, OR5P3, TBC1D10C, CELA1, ATP1B3, USP44, CDK7, FBXO31, CAMK1, PKD1L1, CHCHD2, SSH1, CCNB1, PREB, OPN1LW, PPP2R3C, BSX, SRC, PARP16, SMO, PPP2R2D, SLC2A1, CIB1, PTPN11, KCNE2, DNAJC15, BAD, OR4D1, DOT1L, IL10, ASCL2, ARL6IP1, WIPI1, ZFP91, LRRC19, ARRDC4, RAB14, REEP6, TUBA4A, APCDD1, SERPINB3, PPP2R5E, TUBB, VPS26C, CCL3, SLC6A1, ROCK1, SRGAP2, CDK5RAP3, RAB26, DNA2, POLD1, KCNAB1, BLOC1S1, PTK6, PLA2G1B, COX6A2, MELK, SHROOM3, APOA1, NEIL1, GABRB2, AGTR2, CREBBP, FICD, KCNA1, AFTPH, ATL2, PCSK9, ICOSLG, SNX17, ELF3, UNC13D
Column: pone.0200003.s006.txt--Unnamed_941

Genes (132): PSMB9, WNT3, RAD21, COQ8B, NDRG1, INSIG1, ACVR2B, RNF175, SLC38A3, CRTAM, SNX11, ATL2, TOMM7, EP300, FASTKD5, PCYOX1, MRPS11, EPGN, ECE2, UBE2L3, IFNA2, HELLS, OR56A4, SREBF1, HLA-DRB5, SEMA5B, RND1, SERPINE2, PSRC1, PPP1R15A, SEMG1, DLST, MZT1, PAX5, PINK1, FZR1, GPR55, IFNA6, PYCARD, TTLL5, UGT1A6, ALX4, FOXA1, BBC3, BTD, ANTXR1, SDC2, ESRRA, ZNF200, SLC2A4, GRIK2, MAPK8IP1, KCNA2, HOOK3, EDNRB, AKAP1, TNFRSF4, ZMYND11, SAR1B, PTPN11, MYO3A, PRDM6, BAG5, RNH1, SPTB, HLTF, TGFB1, ANO5, NDRG4, ENPP1, COLQ, ARFGAP3, GPRC5B, GBP3, HFE, MAP2K1, ALPK2, ISCA1, GNG8, TLR6, OR13D1, TP63, TNFAIP3, NKX2-5, SMAD1, TULP1, TNIP1, MDFIC, RAB9A, PEMT, TMED7, YARS1, INPP5J, HCLS1, FPGS, DNHD1, PIAS4, MRPL11, TAGLN, CRYZ, MAP3K1, IL6ST, ZSWIM2, SIGLEC7, TNFRSF25, ITGA2, PLK2, SASH1, GNG12, SHARPIN, RFFL, ABHD14B, GNB1, PLCB1, POLA2, ZNF296, ABLIM3, ASIC2, ADORA2B, DNAJA3, CHMP4B, GOSR2, GAL, ERBB2, TIMELESS, HOMER2, KRT14, EIF5A, EIF2D, CHN2, LTC4S, C4BPA
Column: pone.0200003.s006.txt--Unnamed_942

Genes (131): NPAS4, BNIP3, EDDM3A, CCL16, RGCC, PDCL3, POLE2, CSPG5, PTGIS, MAP2K5, PYCARD, GDF5, LRTOMT, EMD, BPIFB3, MAPK9, WDCP, EVI5L, ZNF830, OTUD7B, SOX12, AKAP8L, PRPF40A, H2BC18, TXNIP, NOCT, JADE3, MLLT3, USP7, TMEM59, ADORA2B, CDH2, HSPB1, PDF, DEPTOR, OR2T29, CD81, EDNRB, GDF11, BICDL1, LAMC3, HPSE, C15orf62, FZD1, MMP23B, ASCL4, FKBP8, TRPM4, SNX2, KIF2A, SFTPB, TCTN1, ERN1, TDRD12, SDC1, ZFP36L2, WDR1, PCP4, GPRC5A, PRKDC, HSD17B11, IFNE, ARL6IP5, COX4I1, GAP43, PAK1, HMGCL, SERPINA7, HABP4, DDR2, HPCA, TSPAN14, MARK4, TARBP2, ASB4, ACSL3, PRPS1L1, AXIN1, YME1L1, ZYG11A, AASDHPPT, SLC5A5, BSX, HSPH1, LPIN3, PIK3C2G, CDH4, H2BC12, ATP8B2, DEFB132, COX8A, NOTCH2, ZAP70, FABP1, TAS1R3, LTK, PSMF1, SH3YL1, P2RY12, OSCP1, PNKP, GJB6, PSMB4, VPS53, ACTR2, OGN, WIPI1, CD36, TM6SF2, SORD, CLASP2, MAPK3, CSNK2A1, GTPBP1, STX12, CELSR3, AQP9, ZNF91, SEMA4G, OSM, UBR4, NR2E1, CST6, CX3CR1, WNT5A, IFT20, MYO1E, PLAU, CSNK1D, PPP1R12A, HIF1A
Column: pone.0200003.s006.txt--Unnamed_943

Paper: PMC6049916 (part 129 of 145)
